Gene lists read by software from the paper's tables and supplementary files (Rummagene). Names were converted to human gene symbols, whatever the organism studied; row order is not kept.

Genes (9): KLF10, KLF14, KLF15, KLF2, KLF3, KLF4, KLF5, KLF6, KLF7
Column: fcvm-05-00069.nxml--Unnamed_0
Caption: KLFs control a variety of processes in the liver and skeletal muscle (Table **1**)  Functions of KLFs in liver, skeletal muscle, and macrophagesKLF2KLF3KLF4KLF5KLF6KLF7KLF10KLF14KLF15

Paper: PMC6004387
